Paper: PMC5745780
Source: Rummagene, which extracts columns of genes from supplementary tables. Genes are given as human symbols even where the study used another organism, and not in the table's order.

Column: 12885_2017_Article_3911.nxml--Antibody
Caption: significant correlation between the expression intensity of SSTR1 and the IRS values of SSTR4, SSTR**5**  Correlation between SSTR and CXCR4 expression intensities in cholangiocellular carcinomaSSTR1rpSSTR2SSTR3SSTR4SSTR5
Genes (6): SSTR4, SSTR5, SSTR1, SSTR2, CXCR4, SSTR3

Column: 12885_2017_Article_3911.nxml--Unnamed_0
Genes (5): SSTR1, SSTR4, SSTR5, SSTR3, SSTR2
